Paper: PMC10208149
Source: Rummagene, which extracts columns of genes from supplementary tables. Genes are given as human symbols even where the study used another organism, and not in the table's order.

Column: KCBT_24_2198904.nxml--Gene
Caption: A total of 30 EMT-associated genes could predict the overall survival of osteosarcoma patients (**Table 1**)  Top 30 epithelial-mesenchymal transition (EMT)-related genes associated with osteosarcoma patients’ overall survivalPMEPA1GLIPR1MYL9TNFRSF12ATPM4PTHLHLGALS1CAPGCXCL12GPX7
Genes (10): SERPINH1, COL5A2, TAGLN, LOXL1, MMP2, ITGB5, CALD1, LAMC1, TPM1, NID2

Column: KCBT_24_2198904.nxml--Gene_1
Genes (10): SDC1, MEST, EFEMP2, SERPINE2, MAGEE1, FBLN1, DAB2, TNFRSF11B, ACTA2, PCOLCE2

Column: KCBT_24_2198904.nxml--Gene_2
Genes (10): TNFRSF12A, MYL9, CXCL12, GPX7, PTHLH, GLIPR1, PMEPA1, TPM4, LGALS1, CAPG
